Source: Rummagene, which extracts columns of genes from supplementary tables. Genes are given as human symbols even where the study used another organism, and not in the table's order.

Genes (5): CCNC, DNAJC6, FBXL4, MTRF1, SFXN1
Column: metabolites-10-00201.nxml--Gene

Paper: PMC7281523
